Paper: PMC5011064
Source: Rummagene, which extracts columns of genes from supplementary tables. Genes are given as human symbols even where the study used another organism, and not in the table's order.

Column: main.nxml--Gene
Caption: show association by chance. We identified 16 G × BMI regulatory effects in adipose (**Table 1**)  Significant cis G × BMI Regulatory Interactions in Adipose, FDR = 5%CHURC1CASTCIDEAZNF117ADH1ARP11-71E19.1PEPDANXA5SIK1HLA-DQB2ERV3-1POU6F2IFNAR1SCFD2PHACTR3SPAG17
Genes (15): ZNF117, SPAG17, ANXA5, IFNAR1, PEPD, CAST, PHACTR3, ERV3-1, HLA-DQB2, CIDEA, ADH1A, SIK1, CHURC1, POU6F2, SCFD2

Column: mmc2.xlsx-Table_S5-Table_S5_SNP_rs3851570_influence_on_53_genes_in_trans; mmc2.xlsx-Table_S6-Table_S6_Mediation_analysis_suggests_ALG9_is_local_cis_acting_mediator
Caption: by chance. We identified 16 G × BMI regulatory effects in adipose (Table 1, **Table S3**)  Document S2. Tables S3 and S5–S7
Genes (50): ATP5PB, LAMB2, PUM2, MBNL2, TTC28, TIMP2, CALD1, RPRD1A, SLC25A3, TLN2, CAPN3, ACAA2, ANTXR1, MAN1A1, PACS1, NFE2L1, MCM3, ADGRA2, SMAD9, TGFBR2, AMOTL2, A2M, THBS2, ESYT2, COX6B1, SEC14L1, MYLK, SLC44A2, TMEM94, ZNF423, LIMCH1, KLF6, COX6C, PTPN21, FNDC3B, ARID1B, LRP1, IMMT, KANK2, RFTN1, ZC3H7A, PLXND1, COL8A1, HSPG2, FBLN5, NDRG1, HIP1, COX7A2, TPP1, TRAM1

Column: mmc2.xlsx-Table_S7-Table_S7_127_GxBMI_Genes_and_SNPs_that_are_significant_at_a_relaxed_p-value_threshold_1_x_10-6
Caption: by chance. We identified 16 G × BMI regulatory effects in adipose (Table 1, **Table S3**)  Document S2. Tables S3 and S5–S7
Genes (120): MRPL43, SFT2D1, IRF8, ATP5F1E, ZNHIT6, DDX17, LRPAP1, SERPINF1, IFNAR1, IQGAP1, ABCA5, SND1, ZNF117, STC2, TRAP1, MCC, DENND4A, ADH1A, EPS15, SCUBE2, MTREX, SLC49A4, RABGGTB, COL5A2, RAB23, ATP5IF1, CCNT2, ATAD2, USP39, CAST, FAT1, SLC9A8, RINT1, POU6F2, GRB14, CIDEA, RPS27L, MTA2, INTS1, COL4A2, PDCD6IP, WDR3, C16orf89, PI4KB, MYH9, PHACTR3, FADS2, ARL16, ANXA5, COG7, SLC43A2, AAK1, SMARCD2, NXN, GAA, YIPF1, ICAM3, ARMH3, ADAMTSL3, GHITM, CHURC1, NDOR1, CD46, SPAG17, RBM6, VARS1, SELP, HABP4, UTP15, DIS3L, FN1, HSPG2, TBX3, TRIP12, LARGE1, TAP2, DTX1, HACL1, PLAT, ABCA1, STT3B, ACO1, ANAPC7, SIK1, SLC7A8, TP53I11, PLOD1, SPARC, MBTPS1, HFE, CCN5, CIITA, CD36, PLEKHM2, PLOD2, ARF3, ITPR3, ERV3-1, UPP1, GOLGA8A, TPRG1L, HLA-DQB2, SCFD2, TAF1C, GRB10, PEPD, TYSND1, SCUBE1, FABP4, PLEKHH2, ARFGEF2, LTBP1, C1orf115, WDR86, LENG8, ACTN1, HLA-DQA2, RSL1D1, FASN, SPATA7

Column: mmc2.xlsx-Table_S7-Unnamed_4
Caption: by chance. We identified 16 G × BMI regulatory effects in adipose (Table 1, **Table S3**)  Document S2. Tables S3 and S5–S7
Genes (119): DIS3L, COG7, SERPINF1, ARFGEF2, WDR3, SFT2D1, EPS15, SCUBE2, ANXA5, PLAT, DENND4A, PLEKHM2, PLEKHH2, DDX17, ITPR3, PLOD1, PLOD2, POU6F2, TYSND1, TBX3, CCN5, RAB23, C1orf115, STT3B, INTS1, MRPL43, ARL16, IQGAP1, SELP, PI4KB, LRPAP1, CD36, MTA2, SND1, ICAM3, COL5A2, FADS2, GAA, TPRG1L, RABGGTB, SCFD2, ATP5IF1, SPATA7, LTBP1, PHACTR3, ZNHIT6, UTP15, HABP4, FAT1, VARS1, ARF3, PINLYP, ADH1A, WDR86, YIPF1, CAST, SLC43A2, C16orf89, CD46, ADAMTSL3, SCUBE1, SLC7A8, RBM6, MBTPS1, NXN, NDOR1, PDCD6IP, RINT1, ABCA5, TP53I11, ARMH3, CIDEA, IFNAR1, COL4A2, SLC49A4, HSPG2, TRIP12, STC2, CHURC1, GOLGA8A, HLA-DQB2, MTREX, TRAP1, ACO1, FASN, SMARCD2, ACTN1, AAK1, USP39, ERV3-1, FN1, ABCA1, CIITA, TAF1C, MYH9, LARGE1, MCC, UPP1, ATAD2, SLC9A8, RPS27L, SIK1, DTX1, SPAG17, HLA-DQA2, GRB14, RSL1D1, TAP2, ATP5F1E, FABP4, HACL1, GRB10, GHITM, CCNT2, LENG8, ANAPC7, PEPD, SPARC, IRF8
